Source: Rummagene, which extracts columns of genes from supplementary tables. Genes are given as human symbols even where the study used another organism, and not in the table's order.

Genes (5): CCL4, SELENOP, CCL4L2, CCL3, CCL3L1
Column: mmc1.pdf-0-HLA_DPA1

Genes (50): PRPH, PI16, GATA3, LIN7A, DNAH2, PAX7, COL6A6, SFRP1, CR2, PCDHA5, NDRG1, MMP3, FMO1, WNT16, MYC, GPR141, NPY, PRRT4, FSTL5, RSPO3, DKK2, NEXMIF, NTN1, OOEP, TCAP, SRRT, LRRC4B, NOVA1, ANGPTL7, HERC5, IGF2, UCK2, ADGRG2, URI1, NPFFR2, B3GAT1, CFAP95, RNF128, ANGPT4, PDE1B, KRTAP13-2, PMAIP1, NRAP, MAGED2, GABBR2, SCARB1, KLHL14, ANKRD22, RAD23A, MMP1
Column: mmc5.docx-1-gene_name; mmc5.docx-1-gene_label; mmc5.docx-1-Ensembl_gene_ID

Genes (50): URI1, SCARB1, LRRC4B, PRPH, MMP1, FMO3, SFTPD, WNT16, ADGRG2, GPRC5A, PKIB, ADGRG6, LIN7A, GATA3, PDE1B, LCN15, ACSL5, MXI1, IGF2, MMP3, POU2F2, SIK1, GPR141, KLRD1, UCK2, FMO1, RAD23A, HTR7, PMAIP1, CELF2, ABCA4, FOSL1, NDRG1, GADD45GIP1, VEGFA, HERC5, KRTAP13-2, PI16, PRRT4, TP53, TRMT1, SLC6A12, RSAD2, SFRP1, RNF128, GJA5, MYC, NFIL3, NTN1, CFAP95
Column: mmc5.docx-3-gene_name

Genes (9): KCNK6, TRABD2A, MXI1, UCK2, LCN15, HERC5, GPR141, SLC45A4, KRTAP13-2
Column: mmc5.docx-4-gene_name

Genes (40): GBP4, P4HA1, COL21A1, DHPS, WIF1, TRMT1, RAB3IP, CXCL9, DLX2, HOOK2, FMO3, IGF2, SORL1, LCP2, CD38, CMKLR1, SLC45A4, NFIL3, DLGAP3, UAP1, ACSL5, UCK2, TNFSF13B, HERC5, PKIB, GAS2, GADD45GIP1, KLRD1, FOSL1, TRIM22, POU2F2, CACNA2D2, GPR141, ZP1, PDE1B, SLC6A12, RAD23A, FMO1, MYC, GJA5
Column: mmc5.docx-9-gene_name

Genes (10): PDE1B, TRIM22, CD38, GJA5, SORL1, GBP4, ACSL5, POU2F2, TNFSF13B, LCP2
Column: mmc5.docx-10-gene_name

Genes (30): RPS23, CCL4, RPL7A, HLA-DQA1, CCL3, CTSB, RPS18, ANPEP, CD74, CTSL, SLC40A1, APOC1, HLA-DQB1, HLA-DPA1, SELENOP, GPNMB, HLA-DPB1, VCAN, RPS2, C1QB, APOE, CCL3L1, HLA-DRA, CTSC, LGMN, CTSD, CCL4L2, HLA-DRB1, HERC5, RPS8
Column: mmc5.docx-15-gene

Genes (40): BHLHE40, IRF8, RFX5, STAT5B, STAT5A, TCF7L2, RUNX3, LYL1, SREBF2, POU2F1, ELK1, IRF9, IRF4, ZNF384, EPAS1, IRF1, IKZF1, SREBF1, KLF4, TBX21, TFAP2A, STAT4, HIF1A, PPARA, SPI1, RXRG, RXRB, POU2F2, STAT1, PAX5, ELF1, HBP1, IRF2, FLI1, E2F3, SPIB, BATF, STAT2, E2F4, PRDM1
Column: mmc5.docx-18-source

Genes (5): NAMPT, VEGFA, VEGFB, MIF, SPP1
Column: mmc5.docx-19-ligand

Paper: PMC13677953
